Paper: PMC6731178
Gene lists read by software from the paper's tables and supplementary files (Rummagene). Names were converted to human gene symbols, whatever the organism studied; row order is not kept.

Column: main.nxml--Gene
Caption: allow for direct comparisons between mouse and rice rat using the same primer set (**Table 2**)  Primers Used for Quantitative RT-PCRCFTRTMEM16ACHRM3SCNN1aSCNN1bSCNN1gRPL13ANR3C1NR3C2
Genes (6): ANO1, CFTR, CHRM3, NR3C1, NR3C2, RPL13A
